Paper: PMC4452511
Gene lists read by software from the paper's tables and supplementary files (Rummagene). Names were converted to human gene symbols, whatever the organism studied; row order is not kept.

Column: pone.0127856.s002.docx-0-Gene
Caption: selected, and 127 SNPs on the above genes and lincRNAs were genotyped (Table 2, **S1 Table**)  Summary of candidate SNPs.(DOCX)  Click here for additional data file
Genes (8): BARD1, DDX4, DUSP12, HACE1, HSD17B12, IL31RA, LIN28B, LMO1
